Paper: PMC3680438
Gene lists read by software from the paper's tables and supplementary files (Rummagene). Names were converted to human gene symbols, whatever the organism studied; row order is not kept.

Column: pone.0065804.s001.doc-0-Genes_of_interest
Caption: **Table S1**  Association of index SNP with retinal arteriolar caliber at three top loci for each discovery cohort and meta-analysis additionally adjusted for hypertension and diabetes status in each discovery cohort. (DOC)  Click here for additional data file
Genes (7): JMJD6, FLT1, MFSD11, ANO2, MEF2C, MXRA7, SRSF2
